Paper: PMC8899175
Gene lists read by software from the paper's tables and supplementary files (Rummagene). Names were converted to human gene symbols, whatever the organism studied; row order is not kept.

Column: JCMM-26-1567.nxml--Genes
Caption: using SYBR Premix Ex Taq II (Cat#DRR820A, Takara). Gene primers are shown in Table **1**  Primer sequences of genes used for RT‐PCRACTINDAZLUTF1FGFR3VIMENTINGATA4ZBTB16
Genes (5): DAZL FGFR3 GATA4 UTF1 ZBTB16
